Source: Rummagene, which extracts columns of genes from supplementary tables. Genes are given as human symbols even where the study used another organism, and not in the table's order.

Genes (9): DLL1, DLL3, DLL4, JAG1, JAG2, NOTCH1, NOTCH2, NOTCH3, NOTCH4
Column: v1.xml-Table_1-NOTCH_receptor_ligand

Paper: PMC13684362
